Paper: PMC3635930
Gene lists read by software from the paper's tables and supplementary files (Rummagene). Names were converted to human gene symbols, whatever the organism studied; row order is not kept.

Column: 2008-2231-21-27.nxml--Formulation
Caption: LF-oleic acid-cremophore EL preconcentrate was self nanoemulsify to **5**  Particle size analysis of various formulationsF1F2F3F4F5F6F7LF-SNEDsF9F10F11F12F13
Genes (9): F12, F2, F9, F11, F5, F3, ATP5PF, F7, F10
